Paper: PMC8980463
Gene lists read by software from the paper's tables and supplementary files (Rummagene). Names were converted to human gene symbols, whatever the organism studied; row order is not kept.

Column: Data_Sheet_1.docx-0-Unnamed_0
Caption: with HCC (P < 0.05) for subsequent determination of the molecular subtypes of HCC (**Supplementary Table 1**)  Click here for additional data file
Genes (34): APOC3 AR BUB1B CAT CCNA2 CDKN2A CETP EGR1 ESR1 FEN1 FOS FOXM1 GHR GSTA4 H2AX HELLS HMGB2 IGF1 IGFBP3 LEPR LMNA MSRA MT1E PARP1 PCK1 PCNA PDGFRA PON1 PPARGC1A PRKDC SERPINE1 SOCS2 SQSTM1 TOP2A
